Gene lists read by software from the paper's tables and supplementary files (Rummagene). Names were converted to human gene symbols, whatever the organism studied; row order is not kept.

Genes (27): SRSF7, ARHGAP44, SPTAN1, MRPS30, EIF4A1, PPIA, ZNF721, ZBTB20, N4BP2L2, MIOS, HNRNPH1, SURF1, SCARB2, SEMA3D, SMIM7, FAM153A, HNRNPD, PSPC1, RPL37A, SFPQ, DHX15, MAST4, FUBP1, ZNF529, GABPB1, SUPT20H, NUMA1
Column: Data_Sheet_1.XLSX-Figure_1-Unnamed_11
Caption: of RP11-499E18.1 was successfully knocked down or overexpressed after cell transfection (Figures 4A,B and **Supplementary Figure 1**)  Click here for additional data file

Genes (2449): NFKB1, RPRD1A, GMFB, DNMBP, ITPR1, NKAIN2, STX12, COL11A1, RAP1A, AFF1, PPP1R36, PTGR1, ANKH, GPR137B, ELP1, HSDL2, UTP18, WASHC5, PPID, PLCB1, ZNF559, KLHL27, NCOA7, PLSCR4, SDR42E1, SMAD5, KCTD3, RAD17, MMP24, PLAGL1, RECK, N4BP2L1, CCAR1, KLF9, CACHD1, RNF6, PDLIM3, DDX50, TMED5, PTPN4, DYNC1I2, SYT4, NUDT21, TLR3, SLC15A4, FAM107B, YWHAB, MOSPD1, CRIM1, IK, NUDT11, LAMP1, NSRP1, SLC16A7, CETN3, EIF1B, RGS22, TMEM8B, ALAD, USP53, S100A8, NEFH, GTF2B, RPL36AL, USP33, FASTKD2, FBXO28, ZNF697, TAOK1, SSTR1, BEX5, JOSD1, NPHP3, SOS2, SYT1, ZNF185, CNTN1, RAB33A, SEC62, ZNF230, CDC26, HMGCLL1, PNRC2, CAB39L, MLH1, PCDHA1, ANKRD46, HPS4, SLC30A1, RETREG1, SNCA, CASP1, PPWD1, SLIT2, GABRG1, CSTF2T, ARFIP1, TMLHE, ADAMTS17, MAPK1, AAMDC, DCBLD2, NAP1L2, EIF3E, BNIP3L, ANXA5, HS3ST1, TCAIM, SETD7, C9orf72, PER2, CD200, RAD51C, PCNX1, DOCK7, IRX3, TOGARAM1, GPM6A, MYSM1, PDGFC, ANO6, PURA, DSTN, MAP1LC3B, WDR7, GLT8D2, NPM1, SLC18B1, DAPK1, ATP7B, EBPL, ANXA2, ATP6V1D, SCN4B, SLFN11, LRFN5, MBIP, TBX3, DIP2C, CLN5, HERPUD1, UBR3, ADAMTS18, RNF138, SAV1, PITPNC1, TSLIG3B, CAB39, ANXA8L1, KBTBD4, RAB27A, ATP6V1C1, CEP192, ETF1, SLC4A4, HACD1, RORB, LIMCH1, PAQR3, SCRN1, GNA13, PRRX1, KIAA1143, ALG13, NXPH2, CPE, C1QTNF7, NEK7, PDE7B, RASSF8, WIPF2, THUMPD1, TMEM87B, ZHX1, NRBF2, TUBAL3, RAB27B, ADGRD1, ARMCX4, KLHL20, UNC80, MED13L, SDCBP, AMIGO1, TLL1, PCID2, CCNI, DRAM1, LZTFL1, ERN1, PDE5A, ANKMY2, AMDHD1, KCNT2, LAMTOR5, PRKG1, CALCOCO2, PNPLA4, EFCAB6, CANX, SYF2, SOCS2, PJA2, SRSF10, HEATR5A, GPNMB, MAP3K8, SOX6, HNRNPC, ANAPC16, USP31, SVEP1, OCIAD1, SLK, ITGA2, GHR, ATG5, PSMA3, SLC2A5, DNAJC16, CHGB, SYNE2, MRPS31, ANTXR2, RRAGA, USP14, PNMA1, C8orf88, HBG2, RELL1, HEXB, CDK12, RTF1, ERVK3-1, CPVL, GLT8D1, ECI2, EMB, CEP126, TNPO1, RNF180, UFL1, DCTN4, GLS, SETX, HBA2, NBEA, SP3, ADH1C, PRG4, RNFT1, TXNIP, C7orf25, BNC2, P2RX7, EXOC7, FGF9, LPAR6, SLC35E2B, SPAG16, NFYB, GOPC, CALML4, TRIM9, SLC35F5, CBFB, CMYA5, KDSR, ACTR10, CCDC66, TSHZ3, CLEC4M, CRY1, PLA2G12A, FAM114A1, ITGAV, CDO1, SUGT1, PRDX3, METTL14, HOOK1, CYS1, TOR1AIP1, MEF2A, N4BP2L2, DRAM2, PIP5K1B, ATR, MET, PGK1, PGRMC2, RTN1, SLC66A3, IGFBP7, BTG1, HDHD2, SRSF11, UPF3A, TRIP12, ABRAXAS2, PPP4R2, IFNGR1, RNF103-CHMP3, MTUS2, ATP5PB, SPMIP4, TRAPPC11, MRPL19, FAXDC2, DIXDC1, SERAC1, SH3BGRL, PLA2G4A, MORC3, LIX1L, CDC14B, KCNMB4, RORA, CALD1, KIAA1586, VPS13C, MTREX, HPSE, PEX7, SRI, TAOK3, PCTP, UQCRC2, PSPC1, PALS1, ZBTB43, RSF1, ETNK1, TPD52, CNTN3, MORF4L1, TMEM59, ZNHIT3, VAPA, OMD, PTGIS, REPS2, FERMT2, RNF103, EPHX2, CCDC191, DCTD, LCORL, SNX21, PNMA8A, NSA2, AGGF1, RYR2, NCOA1, PARP4, ADO, TBC1D9, CIMAP3, ZDBF2, WDR41, CSDE1, IRS4, BLOC1S6, SIPA1L2, KIFAP3, NPY1R, CHUK, WNT16, SGMS1, DCN, SLC16A4, RHOT1, GCOM1, PHLDB2, RFX7, NAP1L3, SPART, HOXD8, UGP2, EFCAB14, COLEC12, UIMC1, TM9SF3, ZNF140, PSMB8, MCTP2, ZBTB1, ID2, IL18, TMOD1, ERMP1, CDK7, SNRPE, ARRDC3, UACA, ARHGAP44, STX11, CNST, GPHN, TOMM20, RNF11, CASP4, STX2, PRKD1, RARRES1, SLC30A5, UFM1, FBXO9, MXI1, STX7, NHSL1, TBCEL, APC, GPAT3, P2RY1, ITFG1, CDC27, TRIL, GABRB3, LAMB1, RRP15, RFC1, CALM3, BBS12, ADAM9, SLC44A1, NFU1, CD9, DPH3, DTWD1, ZC3H12B, CNTNAP3B, BBX, TUSC3, RGL1, PLEKHA1, GSTO1, GRSF1, IFT74, EIF1, UTS2B, ACTR2, FBXL3, SRP72, ARID5B, BLTP1, RAB3GAP1, PYROXD1, LIN7C, PPP6C, PTPRZ1, TSPAN8, GSPT1, ZC2HC1A, IGSF11, ELOVL7, ZNF45, TSPAN13, RNF217, RTRAF, BEX4, ATP11A, KTN1, CMTM4, AHNAK, TCEAL1, CLDN1, CELF2, CAMSAP2, AMIGO2, RBM26, TMEM74, AP3M1, VPS41, TRIM13, RGS5, CLK4, S100PBP, MCF2, ERO1B, TRPM3, ERC2, GIMAP2, FBN1, GFRA1, GPR34, DCP1A, BMAL1, MCC, HSP90AB1, ME2, BORCS7, RASA1, NECTIN3, FBXO8, CNIH3, GAREM1, KIF13A, CDS1, GSPT2, ASXL3, ZNF268, ARHGAP21, PPP1R3B, HBB, PIGP, RALGAPB, SYNJ2BP-COX16, PGCKA1, GREB1, GNAQ, OFD1, SLC60A1, KIAA0232, SPCS2, UTP23, AMD1, EFEMP1, RBL2, KIF5B, RPL22, RPF1, CTR9, PDE1A, SPATA6, SMIM20, NHLRC3, DNAJB14, PEX11A, MTFR1L, ZNF25, ZFP36L2, ASNSD1, CAPN2, SLC39A10, ADPRM, RUNX1T1, GOLM1, ZNF655, PALMD, REEP1, H2AZ2, ZNF33B, ANAPC4, ANXA7, STAMBPL1, TEFM, ZFP90, PODXL, PAIP2, KLHL11, TFPI2, NEMF, ARLN, GRAMD1C, FBXL13, COL14A1, MAPK1IP1L, IFFO1, ABHD5, PDPN, ECPAS, STRN, FEM1B, TMT1A, ANXA1, SNX19, PBX3, FAM76A, LAMP2, PPP2R5E, ARMCX5-GPRASP2, TCEAL3, SPOPL, KLF8, CDC42EP3, REPS1, COPS8, PSMA2, CRB2, PTPRN2, LXN, NAV3, NLGN4X, SMTNL2, PARD6B, WBP4, NHS, GPALPP1, DNAJC3, TMEM248, EPB41L2, CNR1, AKAP7, SNX3, PCDH9, TTC9, GLUL, VIM, TRPA1, IREB2, DOCK10, SELENOP, KATNA1, NDFIP2, PRXL2A, CCDC68, SEC24B, TUBGCP3, KCTD6, PTGDR, SEC23IP, PELO, GPRASP1, CAMSAP1, DRC11, DYNLT1, RAB28, EPCIP, GULP1, LAPTM4A, TDRP, PAPSS1, BCHE, NDNF, ARL14EP, MARCKS, SMIM14, CHN2, LRRN4, PRELP, SMC3, C3orf52, NSG1, TMED10, PIKFYVE, LYPLAL1, TMEM230, SLC30A9, SCOC, FBXO11, SMIM7, AGTR1, SMARCAD1, CLEC2B, KPNA3, RUBCNL, PLAAT1, CLCN3, LDAH, BICDL1, KANSL1L, STK26, MAP3K7, PREPL, DNAJC12, EMP1, PIP4P2, PWWP3B, PDE10A, HBS1L, PPM1E, RHOQ, TRPC1, DENND6A, TPR, GALK2, PNRC1, AMHR2, PNMA2, TPP1, SVIP, GNE, VAMP7, IL20RA, LMAN1, SFRP1, BIVM, VPS26C, SCYL3, SH3GLB1, SPATS2L, BPNT1, LRRN4CL, KLHL7, KLF10, CREBL2, DDI2, FKBP11, STAM2, ENOX1, CNOT1, SMARCE1, F3, PHIP, KLF2, ST3GAL5, NR3C2, FABP5, JKAMP, TRIP11, GABPA, B4GAT1, THYN1, RAB11A, MS4A4A, STK32B, ZBED8, PAFAH1B2, FOXO3, MARF1, FRMD6, TSPAN5, ZNF415, PHACTR2, SLC40A1, IQGAP1, ARHGAP18, MAGEH1, GXYLT2, S100A10, OAT, NPTN, MFAP3L, MKKS, SMDT1, PTCD2, CUL4B, PEX19, ST7L, EXOC5, MBNL3, TIAM1, SEC23A, RPL14, SLC36A4, ARHGEF12, PRMT9, PGR, SCML1, ITM2B, TOR1AIP2, PYURF, COXFA4, RBPJ, IARS2, SCFD1, ZCCHC14, RFESD, C3, TBC1D1, FGFR1OP2, CCT4, DCTN6, DOCK5, UBR2, LGALS2, CMAS, ARAP2, DZIP3, NAA20, WIPF3, STK33, LZIC, CNKSR2, JAK1, EIF4B, TRMT5, TMEM192, CLDN15, TIMP1, JCAD, TNNI3K, POGK, BRAP, HNRNPK, AKAP9, DYNLRB2, ATP6V1E1, EPS15, HS6ST2, ZNF658, CALHM6, MPHOSPH8, CDC37L1, TTC33, LANCL1, DDR2, ZNF572, HNRNPM, BTRC, KIF1B, AK6, AKT3, CYP2B6, FRAS1, CAPS2, GATA6, CARNS1, ZFTA, TMEM106B, HYCC1, SYPL1, TBC1D19, HLF, ELF1, IRAK3, PHKB, LAMA4, GIN1, NR2F2, ODC1, MICU2, PDZD8, ST6GAL2, LIMA1, MCOLN2, ARX, EMILIN2, UBXN2B, C18orf21, HSPA2, HHIP, NIPSNAP2, TMOD2, KLHL9, LCA5, TSPYL1, WDR37, GSTM3, SLC25A46, LRRC49, KBTBD11, PPP4R3B, NFATC3, LHX2, ZNF830, SUB1, ATOSA, NCR3LG1, DHX40, NIPAL3, DERL2, CFI, SEL1L3, LRRFIP1, TBX18, MAN2A1, PSMC2, LIAS, C8orf48, ARPC2, RRAS2, CEP68, CIRBP, SGPP1, DPY19L1, HSBP1, CLIP4, CYP3A7-CYP3A51P, YIPF5, ACOT9, GPC4, MED23, DYNLT3, C11orf58, CEP112, COG3, DMRTC1B, BCAR3, TFPI, PRXL2C, DORIP1, OLFML1, SEMA6D, MIMS2, ENOX2, TASOR, MRGPRF, PDLIM5, MIER3, FAM149B1, B4GALT6, CPED1, C1S, PKN2, UBE2G1, NFIB, SLC25A27, KLHDC1, DSC3, FAM3C, RLIG1, WNT5A, GIPC2, SPTBN1, TBC1D5, NUDT4B, RFX3, SALL2, TMEM200A, MANEA, PCED1B, DNAJC18, CFHR1, SLC46A3, RDH10, DKK1, RAB14, ESD, FRMD4B, PAWR, LAMA2, XPA, NT5DC1, SEMA5A, FUCA1, IPO8, GPR37, LY6G6C, B3GALT2, FHL2, FRY, KCNAB1, ZNF84, SASH1, SEPTIN10, THAP2, PSMA5, ZNF226, CDV3, ANKRD29, BCCIP, PARM1, WDR47, LMBRD1, OSBPL1A, MEIS2, MAGI1, AADACL2, SBSPON, TENT5A, TMEM35B, PRIMPOL, TWSG1, ATRX, CTSB, MRPL39, MYZAP, MAN1A1, ANKRD50, IGBP1, TERF1, HIPK1, PWP1, ECHDC1, ALDH1A1, ZDHHC4, SMPDL3A, TRMT11, CDC14A, OSGEPL1, ANTXR1, EPB42, BBS9, RPS27L, CETN2, ARHGEF26, ITLN1, MEDAG, FGGY, HCFC2, SCAMP1, SPIDR, ATP10D, CYB5B, ATXN1, FECH, OCRL, RUFY3, COBLL1, PRKACB, SHE, NEK9, ITSN1, ASTN1, MTUS1, CNEP1R1, GABARAPL1, MIOS, ZDHHC2, PSMD10, ATM, ID3, ASH2L, PTHLH, TXNDC12, GPR75-ASB3, FAM162A, SORBS2, HEG1, HAUS1, PEG3, FAM20B, ABHD13, DIPK1A, KCNB1, NIN, NPTX1, TMCC1, TGFBR2, DISP1, PMP22, MBD4, PLIN2, PLCG2, MYL12B, HSPA12A, ZNF471, NEDD4L, HECTD1, CXCL6, ATP2C1, ANAPC13, THNSL1, AIDA, IFI16, DSCAML1, PPP2CA, KIDINS220, SGCG, TTC19, ELOVL5, APH1B, NMRK1, ZFPM2, ADNP, FBXO3, SLC25A37, ATP6V1H, SNX13, MARCO, ELAC1, SLC30A7, CLINT1, BDKRB1, RAB11FIP2, EML1, NAMPT, SSBP2, PKIA, SLITRK5, FUT9, ANOS1, MAT2B, ANKHD1-EIF4EBP3, TLCD2, KPNA6, DNAJC6, CAV1, CACNB2, RAB30, IGIP, KIZ, RABGAP1L, KRR1, TRIM36, TRIM68, UTP4, ADGRB3, MB21D2, CACNA2D1, SKAP2, ZYG11B, SNX2, EPC1, UBE2N, CGGBP1, ANXA3, KLHL13, ARL6IP5, TMX3, CNIH1, ZFR, CNBP, ELF2, CPEB4, TCEA3, RPL5, PDGFRL, TBC1D4, CFL2, YIPF6, CNIH4, TNXB, CROT, PROS1, FIG4, OSTM1, ALG9, TSN, CBX1, MNDA, SWAP70, CHPT1, TACC1, EIF1AX, RNASE4, ELP3, CHST9, TLR1, FBXW2, PLK2, STRADB, SMARCA1, PTGR3, RPL6, TAF9B, ACVR1, CCDC90B, MGST1, NAP1L5, RPL3, MTMR6, CHRDL1, PIK3C2A, ADH5, SUPT7L, CCDC28A, LAMTOR3, RAB31, AASDH, TMEM47, SLC39A6, SGK1, PRPF40A, LEPROT, SCTR, RSPRY1, CLMP, KCNJ8, OSBPL8, HPF1, DMD, TCF21, NUDCD2, C7, CYP2U1, VPS50, PSIP1, OSBPL6, SESN1, APIP, TMEM9B, NUP37, VWA8, CEP19, NFIL3, ABCA8, ERICH5, SHISA3, NT5E, SLC25A17, ZNF395, EGLN1, UTP6, ROCK2, TMED7-TICAM2, DPP6, CD59, TMEM260, PABIR1, ZNF32, NAAA, CCNDBP1, HOXC6, CLIC4, OGT, FAM13C, TM2D2, JMJD1C, TFRC, NRDC, NACA, AGTPBP1, LSAMP, NUDT3, RSL1D1, TMEM232, B2M, ARID4A, PAPOLA, SON, ERRFI1, SLC25A43, SUCO, PDE8B, CCDC186, GFPT2, RAP2C, ID4, MCFD2, STXBP3, ZNF292, CCNG2, ADH1B, NDN, KBTBD7, BBIP1, CADPS2, EFL1, TIMP2, AFG2B, UNC50, FBXL4, PLPP1, CHMP4B, SSPN, PARVA, TCTN3, WDR36, ARRDC4, CSGALNACT1, SGMS2, SEL1L2, CFAP300, CCNYL1, PTPN21, CGRRF1, SOWAHC, KCNJ2, CAP2, SMIM19, GTF2E2, ATF7IP2, CNOT10, MLLT10, FAM120B, CASD1, FPGT, ZNF91, PRKAR2B, TP53INP1, DNAJB9, UAP1, PIGB, DPYD, NFE2L2, EIF3D, TMEM87A, ITGB1BP1, PODN, ARHGAP19, ITM2A, CLSTN2, RBMS3, ASPH, PNISR, LIFR, NDFIP1, BCL2, BTF3, RNF13, ZNF397, CAVIN2, RSL24D1, MYO5B, FHL1, NAE1, VLDLR, VTA1, MAOB, DYNC2H1, PDHB, RIPOR2, DTNA, RNF149, MACF1, COL4A6, FBXO33, ZC3H14, SLITRK6, ZNF426, ZFYVE16, DDHD1, PTP4A1, CFAP20, RELCH, MPL, SREK1, OMA1, DPY19L3, POLK, PIK3C3, BNIP2, SNX14, LATS2, CHIC1, FGF13, SPATA7, RPLP0, MGP, HNRNPH3, SIK3, HNRNPD, GATA4, DPYSL2, TENT2, VIPR2, CCDC126, CARD16, MRPS14, SERPINB13, KCNRG, TRIM4, PRKAR1A, PLLP, RPRM, SAP18, HACL1, CREBRF, FSTL1, TAF7, HSD17B6, DYNC1LI2, SLAIN2, COL8A1, RABEP1, FGL2, PKD2, KATNAL1, WAC, SAT2, LONRF2, MPHOSPH6, AZI2, ARG1, NR2F1, NDUFS4, SLC51A, MFF, MINDY3, TNKS, TAX1BP1, ACSL1, MSRB3, RALGAPA1, PLCE1, IER5, ME1, CCSER2, UBR1, PARD3B, GTF3A, SCG5, CTNNA3, MED4, KLF4, NSMCE4A, DLGAP1, SPPL2A, RIOK2, COQ7, MDH1, MED13, SOSTDC1, SATB1, THBD, SDC2, REEP5, MINPP1, ACAA2, BZW1, ANKRD12, NID2, PABIR3, GPBP1, HMGN4, HPR, HEBP1, EPB41L4B, DIS3, KLHL4, PLD1, NAA30, RDH11, TBC1D8B, ZBTB44, TADA1, MICU3, SAXO2, CDC50A, CYP39A1, ENPP5, RAB8B, KLHDC8A, PRKAA2, GAS1, ZNF385B, PERP, IFT38, ITPRID2, GCC2, FAM133A, HSF2, PLS3, PIK3IP1, SDAD1, BBS2, ATG14, PPM1K, TRMT1L, GADL1, ELAVL2, RO60, WDR17, GALNT14, RNF128, CDK8, USP13, RGS2, CPNE3, SLC1A1, USP24, ARPC5, ADGRG6, LRCH2, KBTBD3, ABHD6, SPRR3, WASHC4, COBL, ANG, SYNJ2, KLHL36, HOXA5, GNAI1, ARFGEF3, CTSO, SHOC1, POLR1D, PDE8A, URI1, HS2ST1, CRISPLD1, TMEM245, GRM5, SPRR2B, GARNL3, LGALS3, AGA, ZNF451, DAAM1, TCEAL9, SYNPO2, MTHFD1, SEPTIN7, KDM6A, RCBTB2, FSD1L, VGLL3, SMIM15, CD109, TRIM6, TET2, SYTL4, TPM1, ARHGEF10, LYVE1, YPEL2, ACAT1, ODF2L, SPOCK1, GCNT1, MINDY2, CPQ, EMC2, MIB1, NRXN3, CAPN7, UNC5D, SIPA1L1, SLC35A5, C1RL, ATP5F1A, MSRB2, PUM1, GLOD4, OGA, ATP2B1, ACSL3, DNAJC27, ZC3H13, CDH11, TRIQK, CX3CR1, RPL15, CYB5R4, CRYZL1, ITPR2, LYSMD2, ZFP82, EVI5, PTPMT1, SAMTOR, SRRD, NMNAT3, SPRED1, NRK, DPY19L4, TLE4, DPYSL3, TRPM7, FAM241A, CRNKL1, VMA21, FBXO30, EXOC1, SPG11, RNASEL, FNDC3A, P4HA2, EFHC1, LRCH3, MMP28, PLA2R1, SETSIP, SOCS6, GATM, RAB12, TDRD10, RSPH3, PDSS2, UBE2D3, NR2C1, YY1, IDI1, ZCCHC9, HSPB3, PAXBP1, SOAT1, UBE2Q2, RPS6, PKIG, TVP23A, GCA, GSTA4, ST13, EPS8, PDK3, PSMD12, HNRNPA0, LRRK2, NELL2, VPS26A, DDX1, DPP8, ASF1A, RABGGTB, VTI1B, TMEM17, NDUFA6, AKAP12, ZC3H12C, ATG2B, CDON, PTPN13, SGCB, ROR1, SMAD4, FAM13A, RCHY1, SLC71A1, CDC16, SNX1, BCL2L13, RNPC3, OXCT1, CAMK2D, PLPBP, DDX59, ERLIN2, LNX2, ZNF420, DAZAP2, COPS4, MKLN1, DLG2, RPRD2, PKP2, GYG1, TMEM70, SMOC2, CBR3, LHX9, ADSL, PTGER3, ACADL, MS4A6A, TIMP3, RICTOR, PHLPP2, ZNF189, RBBP6, ZNF227, FBL, ECM2, COL4A5, ZKSCAN8, NPC2, TTC27, NANOG, STXBP1, COMMD10, CEP120, USP12, DYRK3, ERLEC1, CWF19L2, TXNDC15, SH3BP5, FGF7, CTSL, ZNF211, RASSF3, MEGF9, ROBO1, SELENOT, ZFX, FBXL5, PEX2, TCEA1, LRRC3B, PCBP2, LINS1, AK7, MPDZ, LSM14A, HPGD, TTLL7, CALB2, HERPUD2, NKX3-1, PCYOX1, TCEAL4, HLA-DRA, ATRAID, RSPO1, ZNF106, MRPL18, VEZF1, NAP1L1, SOBP, ZNF24, ULK2, FOXO1, ISOC1, HTATSF1, JADE1, VPS54, INTS6L, ARMC8, HELQ, C6orf120, HNRNPR, DENND4C, ARMCX1, ALDH3A2, OGFRL1, DOK6, CFAP299, GNG4, DNAL1, KLHL31, WIPF1, FAS, HNRNPDL, IL1R1, MON2, ZNF398, DSE, LPAR5, MCOLN3, HINT3, PDZD2, TMX1, GALNT1, RAB38, ADGRF4, ETNPPL, EBLN2, RSRP1, TM7SF3, IL10RB, FBXL7, DSG2, ARL4A, SGCE, SERGEF, ZNF766, SERPINI1, NUP50, ZNF222, RNF146, MAP3K20, PALLD, GABARAPL2, RPL36A, MCPH1, TTF1, LOC728392, DHFR2, PCNX4, FGF14, MANBA, DIRAS3, PRKCA, SHROOM3, GLCE, DGKH, ISL1, RANBP2, ARL3, FTH1, PPM1D, PCCA, FEZ2, USO1, CDKL2, OGFOD1, ENPP4, TCEAL2, RGPD6, BICC1, WDR44, DNAJB4, HNMT, FCHO2, SCP2, AGFG1, RWDD1, PHF3, FAT4, IDNK, ZEB1, GABRB2, FCMR, CREB3L2, TCEAL7, MTRES1, CLASP2, SH3RF2, UBQLN2, RTN4, ABI3BP, AHCYL1, MAF, TMEM98, SGTB, SLC17A5, LIPA, PLEKHA7, VPS37A, NBR1, ARL8B, TNFSF12-TNFSF13, ZMAT3, SERPINB1, NR0B1, HSD17B2, CFC1B, AGPS, BCLAF1, RAB9A, SFRP2, CYBRD1, ACO2, SKIC8, CMTR2, CAV2, ZNF547, NOAZFP, SMCHD1, RHOU, CLDN11, USP8, OSTC, MAGI2, TANK, AKR1C1, HDDC2, SLC30A4, KLHDC2, DDX17, PUM2, RAB29, BEX1, KREMEN1, ACOX2, CCNG1, ZFYVE21, ARHGAP32, CBX7, SLC25A21, PON2, RNF125, CHMP2B, SLC41A2, NFIA, UBXN10, PPA2, SERINC1, PEAK1, RAB7B, TRAK2, SLC9A9, TMEM150C, WLS, LMBRD2, RBM12, PARP8, RNF38, NCKAP1, TBC1D15, COG2, PRR15L, ARHGEF28, ZCCHC12, NOL7, GALNT10, BCO2, ZBED11, USP30, GEMIN8, FAM221A, C4BPA, SIGLEC11, HBP1, CEP83, FOXO6, PPP1R3C, ATL1, RNF130, NAPG, PRR15, ACADM, MEOX2, GNG2, TMEM254, CCDC82, ALG11, PIGK, CNOT7, TMEM123, EID1, SLC39A8, COG6, FYB2, SCCPDH, GALC, SACS, UBXN2A, TRIM61, LRP11, GOLM2, PTGER4, KITLG, SLC25A36, STBD1, RBMS1, ISCA1, BMP2, SCARB2, DST, BPTF, ZC4H2, PRNP, UBL3, RBM7, IL16, GAB1, ANKFY1, RAB3GAP2, PRKD3, CHD9, TMEM176A, RIMS1, RGS4, GABRA2, RHOA, DPP4, ZNF540, SREK1IP1, PIEZO2, RAB18, TOM1L1, ATP11C, ST6GALNAC3, WWC2, SPATA18, PRSS35, CAST, RAB2A, AS3MT, TMEM235, NUDT7, DSEL, PKHD1L1, TMEM135, FLRT3, PLEKHH2, DENND4A, SLC9D1, TGFBR3, DHRS7, WNT2B, CD46, SH3GL2, KLF3, THAP6, ZNF277, DPY19L2, MAP4K5, TXNRD1, SLC7A4, CFAP36, FAM8A1, FZD1, PLD5, ICE2, PPP1R12B, STIM2, GNB5, FNTA, LDHB, CNTN4, FBXL17, CALCRL, DENND1B, ROCK1, GABRB1, TNFSF13B, BBS4, NENF, FYRD1, REG3G, KRT19, INMT, PPP2CB, RUNDC3B, MYO5A, RNF141, MTSS1, RBPMS, AXL, USP25, AFF4, PON3, DHX29, CCDC80, SPARC, CLK1, EGFR, CCDC32, STRBP, APPBP2, TMEM37, PCGF5, ZXDB, ATF6, HTRA1, GDPD1, NSD3, ERCC5, EIF5, USP47, RPL36A-HNRNPH2, RAD23B, TJP1, ENDOD1, OXR1, PRRC1, NEGR1, FBXW11, MEF2C, PEX12, RAPGEF2, SLC16A1, PLRG1, PCOLCE2, ALG5, TMEM154, SERPINB9, CRBN, MDFIC, PSMB1, DOCK11, STT3B, SPAG9, PSD3, EEF1A1, NALF1, INTS10, NECAP1, TCEAL8, BTD, PAFAH1B1, TERF2IP, AQP9, AMZ2, COPB1, FAR1, SOCS5, PER3, RERG, ABI2, HSD17B11, METTL4, PDGFRA, HPS5, VIRMA, RNF114, CDKN1B, TMEM64, ZNF148, BNC1, LRP2, MAP4K3, CPB1, GOLGA5, UBE2B, CIBAR1, TXLNG, CRYZ, ZNF521, SMAD9, EIF3F, EFCAB7, ZNF641, GATAD1, SKP1, AOX1, ABRACL, CD164, GPD1L, TIMM21, SEL1L, FOXP1, SSR1, ANKRA2, RALGPS2, ETS2, PYGL, BRD3OS, IL6ST, CCNH, GKAP1, ZNF638, TYW1, DYNC2LI1, NR3C1, TPRG1L, AFF3, SRSF3, IGF1R, SNX9, TM2D3, MIDEAS, DPP10, GLA, AIMP1, ZBTB18, STAR, DNAJC8, CCN1, NPNT, CFH, PLXDC2, BLTP3B, PPM1L, CTXN3, ATL3, WASL, IMPDH2, ARHGAP6, SRSF6, MBP, DHX15, MGARP, LYSMD3, AP1S3, L3MBTL3, AK3, PRMT6, CYP4X1, MORC4, SLC25A3, FABP4, MIPEP, CNRIP1, JAM2, PFKM, CAND1, SUCLA2, CHRM3, SMPD3, POLR3GL, ABCA5, BMPR1A, MBLAC2, MBNL2, FIP1L1, VSIR, AQR, RXYLT1, DCUN1D4, SLC35G2, TMX4, ARHGAP5, ZNF671, SNCAIP, MMUT, DLD, ETFBKMT, SLC35A3, CCDC110, ISCA2, AP3B1, IST1, PCLO, TXNL1, UTRN, MON1B, EXTL2, MCTS1, NHLRC2, COL3A1, SSX2IP, CDC73, UBE2I, SIRT1, RAP1B, STK31, ZMYND11, SLC2A13, EFNA5, ELP4, HERC1, CNTNAP4, COL6A6, CYB5A, TDP2, FAM171B, SYNE1, UMAD1, ZFAND1, BACH2, PPP1CB, CCDC127, RAC1, AGR2, BST1, SNX7, PWWP2A, UEVLD, THAP1, SEMA3C, KPNA5, CYP3A5, USP16, TMEM50A, DECR1, ORMDL1, ERICH3, HSD17B4, BACH1, RADX, GOLGA4, WDFY1, RNF145, AKAP11, GRIN2A, PPM1A, GNG12, WASF3, IMPA1, ZNF615, COL21A1, CCND2, EIF3M, RAB22A, USPL1, CCBE1, CDK15, PCSK5, EZR, PCMT1, SLU7, SEMA6A, EAPP, ALDH1A3, ITGB5, RFXAP, CHN1, AHI1, LATS1, PDK4, UFSP2, RSBN1, FKBP7, ZNF33A, IKZF5, ILDR2, ZBTB21, REV3L, CPNE8, EFNB3, NUDT9, SULF2, SUCLG2, GET1, CUL3, SQOR, ANXA4, PROCR, MAOA, KDR, DPH6, SETDB2, WDFY3, GNB4, TRIM2, ATMIN, SCD5, HSPA1L, GDAP1, GOSR1, ZDHHC17, PDGFD, SMARCA2, FAM110C, CLDND1, RDX, IFT88, OPTN, SYS1, INTU, DOCK4, UBE2K, CLIC5, ARHGAP28, WAPL, LEPROTL1, TTC8, TUSC1, BET1, OGN, ATXN10, EIF3H, SYBU, PCM1, PCDH17, NME7, GALNT12, CRLS1, ZNF112, AP5M1, CNGB3, ZNF555, CTNNAL1, NTN4, CBLN4, TVP23B, BTF3L4, IPO5, PLCL1, TUBE1, POLI, ASAH1, FZD7, EP400, SENP7, NAPEPLD, SLMAP, SNAI2, CFDP1, TPBG, EXOC8, FAM220A, GSAP, SEC22C, WTAP, KY, TOB1, NPHS2, FMN2, GNG11, SDK2, AUH, LCOR, CLDN12, LLPH, ELMOD2, CFAP221, PID1, GSKIP, ZNF302, SPTSSA, GNPDA2, NTNG1, SHPRH, IER3IP1, PRPS1, TGFB2, ERMAP, CMBL, ISCU, RBM43, LY75-CD302, SERTM1, MFAP1, ECRG4, CCDC50, ZSWIM5, TM2D1, MATCAP2, ATP5MG, FOXP2, GMEB1, KBTBD6, TMEM255A, COX11, SPRY1, FGF2, ZNF12, IFNAR1, HBD, BTN3A2, PPP2R2A, ANO5, CREB1, PAPSS2, SLC35A1, SAP30L, BAMBI, NAALAD2, CPM, PGM3, ADCYAP1, PURG, STX17, AP1S2, TMEM167B, RGS18, PLCL2, AASDHPPT, DPH5, GABARAP, HIVEP3, C4B_2, ATP6V1B2, SEPTIN8, SPANXA2, CDC40, FGF1, PDE3B, LITAF, RPA2, ACSS3, ZEB2, QKI, TMBIM4, PRDM5, UBE2J1, CLOCK, FRA10AC1, SLC31A2, UBQLN1, MED6, BDH2, PDS5B, ATP6V0E1, FYCO1, RTCB, ACTG1, FUNDC2, PEX5L, FERMT1, RIF1, C8orf44-SGK3, NEBL, ELP2, KAT2B, SESN3, GJA1, NR2C2, FYN, RAC2, GSDME, ANXA11, TPD52L1, PSMA1, CFAP68, SARAF, HNRNPA3, TDRD3, CCDC25, OTUD1, RASAL2, LGALS8, ZNF281, SNX5, SEC63, GNRH1, ZBTB20, CRYBG3, MMADHC, ABRAXAS1, KDELR3, KIAA1958, ZNF354C, NUDT6, RNF14, DMRT2, PACRG, FAM13B, CYSTM1, TUG1, NEK5, MTO1, CSRNP3, AXIN2, CAT, FER, ADAMTS3, PPP3CB, CTSK, PIAS1, SCN3B, NHERF4, SPRY2, KARS1, CCDC121, ATXN3, ZCCHC24, ZBED5, NR1H4, METTL25, CDK17
Column: Data_Sheet_1.XLSX-Figure2-Unnamed_16
Caption: of RP11-499E18.1 was successfully knocked down or overexpressed after cell transfection (Figures 4A,B and **Supplementary Figure 1**)  Click here for additional data file

Paper: PMC8490721
